Paper: PMC8805298
Gene lists read by software from the paper's tables and supplementary files (Rummagene). Names were converted to human gene symbols, whatever the organism studied; row order is not kept.

Column: 40662_2022_275_MOESM10_ESM.xlsx-sheet1-DNA_demethylation
Caption: DNA methylation, histone modifications, chromatin remodeling, microRNA biogenesis, and 14 housekeeping genes (Additional file **10**)  Additional file 10: Table S1. Genes included in NanoString probe set
Genes (346): TET1 CHAF1B KDM8 ZBTB4 SMYD2 MTA2 EP400 MBD4 PDP1 HDAC10 RAD54L GAPDH HASPIN RAN KDM5B SMARCA4 ATRX MAPK8 PPIA SDHAF2 DROSHA STAT3 ING2 GLYR1 AGO4 ING4 RUVBL2 WDR5 BAZ1A PRMT7 BUB1 MORF4L2 SUMO3 UHRF2 NSD1 INO80C KMT2D SIRT6 STK24 SETDB2 MECP2 USP3 PRKAA2 KMT2B MBD3 PHF8 SMUG1 SIRT3 PHF13 MEAF6 TARBP2 MECOM CSNK2A1 PHF20 ARID2 MTA3 NAP1L1 MDM2 SMARCC1 SMARCA2 SETD7 PRDM6 BAZ1B HDAC1 MSH6 PIWIL1 NASP RUVBL1 KAT8 TRRAP AIRE KDM4D BPTF LIN28A PRMT5 CRB2 EPC1 RBBP4 MYSM1 SRCAP SIRT5 SMYD3 ATR HDAC7 USP22 EZH2 CDC7 CREBBP RNF168 MBD2 TTF2 ZBTB33 TBP PRKCA RPS18 CARM1 AGO1 USP16 NSD3 BRDT PIM1 ACTL6B KDM5A INO80B SIK1 E2F1 XPO5 AKT1 SMARCA1 KMT5C HDAC11 IDH1 RSF1 MTF2 KMT5A HDAC9 PHC1 UBE2A SUMO1 MTA1 NPM3 TDRD3 H2AX ZCWPW1 BRD9 RAD54L2 STK4 YY1 PRMT6 RAG2 PRMT1 PRKCD IDH2 KMT5B UBE2E1 ATP5PB ASF1B CHD8 DPF1 RPS6KA5 BTAF1 MSL3 SMARCD2 YWHAQ YWHAE PRMT9 HPRT1 PRMT2 KDM5D POLD3 PRMT8 PRDM16 RNF2 INO80 RNF8 KDM1A ACTL6A SETD1B ACTR8 SGF29 DICER1 SMARCA5 KDM7A USP21 JMJD1C APOBEC4 CHD1 CDYL2 PGK1 YWHAZ CHD7 CHD3 MYC FH DPF2 CHEK1 BRD7 EZH1 DMAP1 TP53 HDAC3 RPS6KA4 KDM4C CHD4 CHAF1A SUV39H1 HDAC4 CHRAC1 CHD2 DAPK3 SMARCAL1 CHD5 ING5 MBD1 TET2 SMARCC2 VRK1 HSP90AA1 UBC NUCLEOLIN KDM4B ARID1B SETD1A RAD54B ASH2L PARP10 KDM4A PIWIL4 PHF10 PBRM1 KAT2B ING3 SUMO2 CBX5 NSD2 RPS6KA3 PHF2 SIRT7 JARID2 YEATS4 KDM3B PRDM8 UHRF1 SMARCB1 SDHA ASF1A PARP1 ING1 KDM2A SSRP1 KAT6B SDHB LIN28B RING1 HIRA HDAC8 KMT2E KAT2A KDM6B HELLS MEN1 ARID1A SMARCD3 SETD2 SLF1 PC PCGF2 SIRT2 ERCC6 PARG DOT1L AICDA HDAC2 NFKB1 SIRT1 VPS72 HDAC6 CBX7 CDYL MRGBP KMT2A HLTF EP300 HDAC5 DNMT3L WDR82 SMARCE1 SETDB1 CENPA SMYD1 ZBTB38 NPM1 ATM L3MBTL1 BAZ2A SUZ12 PRDM9 PIWIL2 CHUK ACTR6 TAF3 MAP3K20 DGCR8 AGO2 PKN1 SMARCD1 NPM2 DPF3 RNF20 BMI1 ACTB SUV39H2 SFMBT1 TET3 KAT5 CECR2 B2M PRMT3 HAT1 DBF4 KDM6A AURKB EED KDM3A KAT7 ASH1L EPC2 RBBP7 KDM5C ACTR5 KDM1B TDG BRD8 PYGO2 POLE3 GUSB EHMT2 PRDM2 RNF40 SDHD CHD9 UBE2B HSPA8 DZIP3 SIRT4 BRWD1 PYGO1 SDHC H2AZ1 KDM2B PRKDC EHMT1 MPHOSPH8 MORF4L1 RPLP1 LRWD1 JAK2 PHF20L1 CBX2 AGO3 PHF23 KAT6A KMT2C H3-3A PRKCB PHF21A

Column: 40662_2022_275_MOESM13_ESM.xlsx-sheet_1-Name
Caption: modifiers were markedly upregulated whereas 47 other epigenetic modifiers were significantly downregulated (Additional file **13**)  Additional file 13: Table S4. Differentially expressed epigenetic modifiers during CEWH
Genes (90): HDAC7 PHF21A ING4 ASF1B UBE2B FH MBD1 HDAC8 H2AX KDM5B CHAF1A KDM4C HELLS AURKB HSPA8 CHAF1B SDHC SIRT5 MSH6 SSRP1 ASF1A PRMT5 SUV39H2 PIM1 SIRT2 SETD7 ZBTB4 HDAC2 HDAC11 SUV39H1 KAT6A NSD2 RAD54B TTF2 LRWD1 KMT2C CBX5 KDM7A NPM1 CHEK1 CDC7 H3-3A PRKCB PKN1 CENPA CARM1 NPM3 PRMT3 ZCWPW1 PARP10 SIRT4 PRKDC BUB1 TET3 SMYD2 SIK1 NUCLEOLIN KMT2E RUVBL2 NASP NAP1L1 SFMBT1 HDAC5 KMT2A PRDM9 TP53 RAD54L TDRD3 KDM8 INO80B DBF4 CDYL2 KAT6B PRMT1 MYC PC PRKAA2 UHRF1 ARID1B JARID2 KDM3B HASPIN BAZ2A PDP1 EZH1 SIRT3 KDM5D HSP90AA1 STK24 CHD9
